Paper: PMC9281078
Source: Rummagene, which extracts columns of genes from supplementary tables. Genes are given as human symbols even where the study used another organism, and not in the table's order.

Column: 13148_2022_Article_1310.nxml--Illumina_gene_annotation
Caption: interaction analysis did not reveal any significant differences between sexes for the associations (Table **3**)  Epigenome-wide results of the Interaction analysis between gender and stress measuresFBXO43LOC102800447HIF1APXNNSG1AQP11RNF182
Genes (6): FBXO43, NSG1, AQP11, PXN, HIF1A, RNF182

Column: 13148_2022_Article_1310.nxml--Genes_within_50_kb_of_associated_CpG
Genes (9): SCAMP1, CSMD1, SAMD12, LMTK2, SLC22A4, YAP1, C1S, PREX2, CRHR1
